Source: Rummagene, which extracts columns of genes from supplementary tables. Genes are given as human symbols even where the study used another organism, and not in the table's order.

Genes (122): SYNPO, SLFN13, ALDH1A3, IGFBP7, GREB1L, KLHL17, IRAG1, ADAMTS15, ELFN1, CSF1, EDNRB, PCDHGA4, SAXO3, SLC7A8, KCNA7, WFDC1, ADAMTSL4, SAXO2, CDCA4, PLEK2, TIMM21, CGB3, FGD4, FBXO32, PLAAT3, TGM2, DHX58, DIRAS3, PI16, PGF, UBA7, GPX3, NFATC4, CARMIL2, MGST2, ABCA7, PDCD1LG2, EDIL3, APOL1, WWC1, HAPLN3, CXCL8, NUDT14, MMP1, HIPK2, AFF3, SMOC1, RGS4, NGEF, CDCA7, ATP6V0A1, SORT1, PLXND1, HIP1, HAPLN1, ZNF711, CAMK2A, NBEA, IFIT1, CCN2, ADD2, CGB5, FRY, CMBL, SCN9A, SPHK1, IQCN, C1orf198, PCDHGB2, FRMPD3, SEMA5A, PROB1, RBPMS, PALM, SIX2, TRIM22, SHC3, ZNF365, CTPS1, OMD, PRPS1, FHDC1, MKX, MFGE8, GRIK2, PPP1R14A, FLVCR2, LRRC4, NPTX2, SLC40A1, MICAL2, ZFPM2, KRT19, ARSI, ELFN2, DAPK1, GYG2, PODN, PCSK1, LIMS2, GSTM1, IL6, PCDHB16, RASSF2, PLAUR, LHB, MMP16, MOSPD2, ERFE, EPHB1, IGFN1, SMAP2, PRUNE2, APOL3, CDH6, SERPINE1, TLR3, MMP3, KCNJ15, CHRNA5, SLC27A3, IGFBP5
Column: 13073_2024_1339_MOESM3_ESM.xlsx-Table_S10_fibroblasts_DEGs-Table_S10_DEGs_in_patients_fibroblasts

Genes (121): IRAG1, SERPINE1, AFF3, SLFN13, PLEK2, PRPS1, PLAUR, WFDC1, KLHL17, C1orf198, ARSI, PLAAT3, NUDT14, ADAMTSL4, PCDHB16, LHB, CGB3, ELFN1, CARMIL2, NGEF, SPHK1, FHDC1, PROB1, GREB1L, CAMK2A, FBXO32, TIMM21, CXCL8, HAPLN1, HAPLN3, SORT1, MKX, RASSF2, ZFPM2, KRT19, CDH6, SLC7A8, EDIL3, OMD, IQCN, KCNA7, MMP1, ZNF365, APOL1, SLC27A3, TLR3, PCDHGB2, MICAL2, FLVCR2, SMAP2, DIRAS3, CTPS1, KCNJ15, CCN2, ELFN2, SMOC1, FRY, PCSK1, FGD4, DAPK1, CDCA4, ZNF711, ADAMTS15, MMP3, LRRC4, EPHB1, DHX58, HIP1, MFGE8, SEMA5A, SLC40A1, GRIK2, IL6, ADD2, CDCA7, PODN, TRIM22, MMP16, RBPMS, LIMS2, GYG2, PRUNE2, IFIT1, ERFE, MGST2, PALM, TGM2, SCN9A, PI16, MOSPD2, HIPK2, PGF, RGS4, SAXO2, IGFBP7, CMBL, ATP6V0A1, NBEA, SHC3, GPX3, ABCA7, SYNPO, PCDHGA4, NPTX2, FRMPD3, UBA7, PLXND1, CHRNA5, PDCD1LG2, PPP1R14A, IGFBP5, WWC1, IGFN1, EDNRB, SIX2, GSTM1, ALDH1A3, NFATC4, CSF1, APOL3, CGB5
Column: 13073_2024_1339_MOESM3_ESM.xlsx-Table_S10_fibroblasts_DEGs-Unnamed_1

Paper: PMC11137988 (part 3 of 3)
